Paper: PMC9968350 (part 1 of 2)
Source: Rummagene, which extracts columns of genes from supplementary tables. Genes are given as human symbols even where the study used another organism, and not in the table's order.

Column: 41537_2023_338_MOESM6_ESM.xls-Sheet1-Hub_genes
Caption: 1662 genes could construct an interconnected PPI network (Fig. 6A). This network consisted of 21**5**  Supplementary file 5
Genes (69): ASB13, ASB2, BDKRB2, C3, CCL27, CCR1, CETN2, CHRM1, COPS4, CX3CR1, DRD2, DVL2, FBXL12, FBXO15, FBXO2, FBXO32, FZD4, GNG12, GNG13, GNG2, GPER1, GTF2F2, H2BC12, HERC6, HTR1A, HTR1F, HTR5A, ITGAM, ITGB2, KALRN, KAT2A, KLHL13, KLHL20, KLHL21, KLHL25, MAPK1, MIB2, NFKB1, NMU, NPY, OPRK1, P2RY12, P2RY13, PLCB1, PLCB2, POLR2G, PPARGC1A, PRKCD, PTGER3, RAB37, RAC2, RAP1B, RBBP7, RHOBTB1, RHOBTB2, RHOC, RNF138, RNF220, SH3RF1, SSTR1, SYK, TRIM32, TRIM36, TRIM9, TUBB, TUBB4B, VAMP8, ZBTB16, ZNRF1

Column: 41537_2023_338_MOESM2_ESM.xls-Sheet1-Unnamed_1
Caption: By leveraging transcription-neuroimaging spatial correlation analysis, we found that expression measures of **1**  Supplementary file 1
Genes (1621): AAAS, ABCA5, ABCC5, ABCC8, ABHD11, ABHD12B, ABHD4, ABLIM2, ACAT2, ACD, ACOT8, ACSL4, ACSM5, ACTG1, ACTN4, ACVR1C, ACVRL1, ADAM8, ADAMTS19, ADAMTS8, ADAMTSL3, ADCYAP1, ADGRA1, ADGRV1, ADIRF, ADK, ADPRHL1, ADRB1, AFAP1L1, AFAP1L2, AFTPH, AGA, AGO1, AGO3, AHI1, AIF1, AIG1, AJAP1, AKAP14, AKAP7, AKR1C1, AKR1C3, AKR7A2, ALDH1A3, ALDH9A1, ALKAL2, ALOX5, ALOX5AP, ALPK1, ALS2, ALS2CL, AMH, AMMECR1, AMT, AMZ1, ANK1, ANKH, ANKRD24, ANKRD27, ANKRD34C, ANKRD37, ANKRD49, ANKRD9, ANKS1A, ANKS3, ANKZF1, ANO3, ANTXR2, AP1G2, AP3B1, AP3S1, APBB1IP, APOC1, APOL2, APOLD1, AR, ARAP3, ARC, ARFGEF3, ARHGAP10, ARHGAP18, ARHGAP26, ARHGAP6, ARHGDIA, ARHGEF10L, ARHGEF17, ARID5B, ARK2N, ARL15, ARL16, ARL4C, ARL5A, ARMC10, ARPC5, ASAP2, ASB13, ASB2, ASCL2, ASGR1, ASGR2, ASH2L, ASS1, ASTE1, ASTN2, ATG16L1, ATOH7, ATOSA, ATP10A, ATP2B4, ATP4A, ATP6V0A2, ATP6V1C1, ATP6V1G1, ATP6V1H, ATP8B1, ATXN2L, ATXN7L2, AUNIP, AUTS2, AVEN, AVPI1, BAAT, BABAM2, BAG3, BAIAP2L2, BAK1, BATF3, BBS1, BCL2L2, BCL3, BCL7A, BDKRB2, BHLHE40, BICC1, BICDL1, BICRAL, BIRC3, BIVM, BLNK, BMAL1, BMP8A, BMS1, BRD7, BRINP1, BRINP3, BTBD8, BTNL9, BUD13, C10orf105, C11orf68, C11orf97, C16orf86, C1QA, C1QB, C1QC, C1QL3, C1orf162, C1orf174, C1orf50, C1orf53, C22orf39, C3, C3orf18, C6orf118, C6orf47, C9orf72, CA4, CA7, CA8, CABLES2, CABP1, CABP7, CACHD1, CACNA1A, CACNA1G, CACNA1H, CACNA1I, CACNA2D2, CACNA2D3, CACNB4, CACNG2, CACNG8, CALHM2, CALHM6, CAMK1D, CAMK2D, CAMK2N1, CAMKK2, CAPN15, CASK, CASP3, CASQ1, CAVIN3, CBLN2, CBX7, CCBE1, CCDC136, CCDC14, CCDC146, CCDC177, CCDC47, CCDC57, CCDC6, CCDC90B, CCL27, CCNH, CCNI, CCNL1, CCNL2, CCNO, CCR1, CCSER1, CCT5, CD163L1, CD33, CD52, CD83, CD84, CD86, CD99L2, CDC40, CDC42EP3, CDH11, CDH7, CDKL1, CDKN1B, CEACAM19, CEBPA, CEBPB, CELSR3, CEMIP, CENATAC, CEP15, CEP192, CEP290, CEP57, CETN2, CETN3, CFAP119, CFAP61, CFAP65, CFAP69, CFAP90, CFD, CFLAR, CHCHD6, CHGA, CHML, CHMP1A, CHRD, CHRM1, CHRNA2, CHRNA3, CHST9, CITED2, CITED4, CKB, CKMT1B, CLDN12, CLEC16A, CLEC18B, CLEC2L, CLEC4G, CLEC9A, CLGN, CLIP1, CLK4, CLPSL1, CLSTN1, CLXN, CMAS, CMYA5, CNNM1, CNTN1, CNTN5, CNTN6, CNTNAP5, COCH, COL11A2, COL23A1, COL5A1, COL5A2, COL6A1, COL7A1, COLEC12, COPS4, CORO6, CPAMD8, CPNE3, CPNE6, CPNE7, CPNE8, CPNE9, CPSF1, CPVL, CRABP1, CRACD, CREG2, CRH, CRHBP, CRIP3, CRYGS, CSDC2, CSF1R, CTIF, CTNNAL1, CUX1, CUX2, CX3CR1, CYB5D2, CYB5R3, CYP2E1, CYRIB, DAAM1, DACH1, DACH2, DAPL1, DAW1, DAZAP1, DBP, DCBLD2, DCLK2, DCLRE1A, DCP1A, DCPS, DDA1, DDX31, DDX3Y, DDX54, DENND1B, DENND1C, DENND3, DENND4B, DENND6A, DEPDC5, DERL1, DERL2, DGCR8, DHCR24, DHCR7, DHRS1, DHRS9, DHX35, DIAPH1, DIRAS1, DLG5, DLGAP2, DMKN, DNA2, DNAH12, DNAH6, DNAJC4, DNAJC5G, DNASE1L2, DOK4, DOT1L, DPH5, DPH7, DPP7, DPP8, DPY19L2, DPYS, DPYSL3, DRAXIN, DRC2, DRD1, DRD2, DSEL, DTX3, DUSP1, DUSP7, DUT, DVL2, DYDC2, DYNLT5, ECE1, ECM1, EDARADD, EDNRA, EDNRB, EEPD1, EFNA5, EGFL7, EGR1, EGR2, EHD2, EIF1AY, EIF4E1B, EIF5A2, ELMO2, ELMOD3, EML5, EML6, EMX1, ENKD1, ENO1, ENTREP2, EPB41, EPC2, EPCAM, EPDR1, EPHA6, EPHB2, EPHB6, EPHX1, EPHX4, ERC2, ERICH3, ERICH5, ERRFI1, ESRRG, ETFRF1, ETNPPL, ETV5, EVI2B, EVL, EXOC6, F12, FABP3, FABP6, FABP7, FADS6, FAM117B, FAM120C, FAM153A, FAM162A, FAM162B, FAM216A, FAM217B, FAM43A, FAM76B, FAM78A, FAM78B, FAM89B, FASTKD3, FBLN7, FBN1, FBRS, FBXL12, FBXO15, FBXO2, FBXO32, FBXO33, FBXO46, FCGBP, FCGR3A, FDFT1, FGD4, FGD5, FGF14, FGF17, FGF18, FGF9, FHIP2B, FHOD1, FHOD3, FKBP11, FKBP1B, FKRP, FLRT2, FLT3, FMN1, FMN2, FMR1, FNDC3B, FNDC4, FNDC5, FOSB, FOXC1, FOXF1, FOXF2, FOXL2, FOXN3, FOXP1, FOXQ1, FSTL1, FSTL5, FUOM, FXR1, FYB1, FYRD1, FZD1, FZD10, FZD3, FZD4, FZD6, FZD7, G0S2, GABRA3, GABRA5, GABRB2, GABRG3, GALNTL5, GAP43, GCNA, GCNT1, GCNT4, GDA, GDPD2, GDPD5, GFPT2, GFRA2, GGA2, GGTA1, GHDC, GIGYF1, GK, GLCCI1, GLI3, GLIPR1, GLIS1, GLRA2, GMFB, GNG12, GNG13, GNG2, GNPTAB, GNRH1, GOLGA8A, GOLM1, GOLT1A, GPC4, GPD1, GPD2, GPER1, GPR158, GPR160, GPR161, GPR19, GPR26, GPR34, GPR88, GPX3, GPX7, GRB14, GRIA1, GRIK1, GRIK5, GRIP2, GSAP, GSDMB, GSE1, GSKIP, GSTT1, GTF2F2, GTF2H5, GTF3C6, GUCY1A1, GYG2, H2BC12, HACD4, HACL1, HAPLN4, HAUS8, HBQ1, HCLS1, HCST, HDAC4, HDAC7, HEATR3, HECW1, HERC6, HES6, HEY1, HEY2, HIC2, HIGD1B, HIVEP2, HPCAL4, HR, HRH2, HRK, HS3ST1, HS6ST1, HS6ST2, HSBP1, HSD11B1, HSF4, HSPA1A, HSPBAP1, HTR1A, HTR1F, HTR2C, HTR5A, HYLS1, ICA1, ICAM2, ID2, IER2, IER5, IER5L, IFFO1, IFI27, IFNLR1, IFT122, IFT172, IFT22, IFT25, IFT54, IGDCC4, IGFALS, IGFBP2, IGFN1, IGSF3, IGSF6, IGSF9B, IKBKB, IL13RA1, IL13RA2, IL17RD, IL1RAP, IL33, IL34, IL6R, ILRUN, IMPACT, INA, ING5, INHBA, INPP4B, INPP5B, INPP5E, INSM2, INSR, INTS6L, INTS8, INTS9, IPO5, IQSEC1, IRF2BP1, ITFG2, ITGA11, ITGA2B, ITGAM, ITGB2, ITGB7, ITIH5, ITPK1, ITPR1, JADE1, JAKMIP3, JAM2, JDP2, JPT1, KALRN, KANK3, KAT2A, KAT6B, KAT8, KBTBD11, KCNAB3, KCNB1, KCNE5, KCNG1, KCNH4, KCNIP3, KCNJ12, KCNJ14, KCNJ3, KCNK3, KCNN3, KCNQ1, KCNS1, KCTD12, KCTD4, KCTD9, KDM7A, KHDC4, KHDRBS3, KIAA0825, KIAA1217, KIFC2, KIRREL2, KIZ, KLF12, KLF2, KLF4, KLF9, KLHDC9, KLHL1, KLHL13, KLHL15, KLHL20, KLHL21, KLHL25, KLK10, KLK7, KRABD3, KREMEN1, KRT19, KRT31, KYAT1, KYNU, L2HGDH, LAG3, LAMA3, LAMA5, LAMB3, LANCL2, LAPTM5, LARGE1, LAT, LAT2, LBH, LCN15, LCP1, LCTL, LDAF1, LDB2, LDHA, LEMD2, LEPROTL1, LGALS2, LGALS8, LGI1, LILRB4, LIMK2, LIN7A, LIN9, LINGO3, LIPH, LIX1, LMO3, LMTK2, LNX2, LRCH1, LRFN5, LRIG3, LRP2BP, LRRC3B, LRRC4, LRRC42, LRRC75B, LRRFIP1, LRRFIP2, LRRK1, LRRK2, LRRN2, LRRN3, LRRTM3, LRRTM4, LSM3, LSM4, LST1, LTB, LTK, LUZP2, LY6D, LY86, LY96, LYPD1, LYPD5, LYPD8, LYSMD4, LYST, LZTFL1, MACO1, MACROD2, MAD2L2, MADCAM1, MAFB, MAFF, MAGI3, MAML1, MAN1A1, MAN1C1, MANEAL, MAP1B, MAP2K1, MAP2K3, MAP3K13, MAP3K14, MAP3K3, MAP3K6, MAPK1, MAPK4, MAPK8IP1, MARF1, MAST4, MAT2B, MATCAP1, MATN2, MBD3, MBOAT2, MC1R, MCF2L, MCTP2, MCTS1, MCUB, MCUR1, MDGA2, ME1, MED9, MEF2A, MEF2C, MEI1, MELTF, METTL24, MGA, MGAT4C, MGAT5B, MGST1, MGST2, MIB2, MICAL3, MIMS2, MINK1, MIX23, MKNK2, MKRN2, MLLT10, MLXIPL, MMD, MMP28, MOB1B, MOB2, MOCS1, MOK, MOSPD1, MOSPD2, MOXD1, MPV17L2, MRGBP, MRGPRF, MRNIP, MRPL49, MRPS26, MRPS30, MRPS31, MRPS33, MSMO1, MSRB3, MTBP, MTCL1, MTUS2, MUC20, MX1, MYB, MYBBP1A, MYBPHL, MYC, MYH7B, MYL12B, MYL5, MYLK2, MYO15A, MYO16, MYO19, MYO1F, MYO5C, MYOM1, MYRIP, N4BP1, N4BP2L1, NAAA, NAALAD2, NABP1, NAGK, NAGPA, NALF1, NAPEPLD, NBDY, NCALD, NCAM2, NCK2, NCOR2, NDN, NDST3, NDUFA10, NDUFAF8, NDUFC2, NEB, NEDD9, NEFL, NEGR1, NEIL1, NELFE, NEUROD1, NFIX, NFKB1, NFKBIA, NGB, NGEF, NHLRC1, NIBAN1, NIPAL2, NIT2, NKAIN1, NKAIN2, NKAIN4, NKTR, NKX1-2, NKX6-3, NLK, NLRP3, NMU, NNAT, NNMT, NOL3, NOP2, NOP53, NOPCHAP1, NOS1AP, NOS2, NOTCH4, NOVA1, NOXA1, NOXO1, NPC2, NPM2, NPTX1, NPTX2, NPY, NR1D1, NR1D2, NR2C1, NR2F1, NR2F2, NR3C1, NR4A1, NREP, NRG2, NRGN, NRIP1, NRSN1, NSMAF, NSUN5, NT5DC3, NT5M, NTN4, NUAK1, NUDT11, NUMB, NUP35, NUPR1, NUTF2, NVL, NXPH3, OBSL1, ODF2L, OGG1, OLFM1, OLFM4, ONECUT1, ONECUT2, OPN3, OPN4, OPRK1, ORMDL2, OSBP2, OSBPL1A, OSBPL3, OSBPL5, OSBPL6, OSGEP, OSTN, OVGP1, OVOL2, P2RX6, P2RY12, P2RY13, P3H3, PAIP1, PALLD, PALMD, PAPSS2, PARG, PARP2, PARVB, PCCA, PCDH17, PCDH8, PCDHB10, PCDHB12, PCDHB14, PCDHB9, PCGF1, PCID2, PCNT, PCNX2, PCOLCE2, PCSK1, PDCL3, PDE11A, PDE4A, PDE4D, PDE7B, PDIA2, PDIA5, PDLIM2, PDPN, PDSS1, PDZRN3, PEA15, PEG10, PER1, PER2, PFKFB2, PGAP3, PHF8, PHLDB2, PHYH, PHYHD1, PIAS2, PID1, PIDD1, PIF1, PILRA, PIM1, PIP5K1B, PIR, PIRT, PJVK, PKD1, PKIA, PKNOX2, PLA2G7, PLAAT1, PLAG1, PLAGL1, PLAGL2, PLB1, PLCB1, PLCB2, PLCB4, PLCD4, PLCG2, PLCXD1, PLEKHA6, PLEKHG5, PLEKHH3, PLEKHM2, PLEKHO1, PLPP4, PLPP5, PLPP7, PLXDC1, PLXDC2, PLXNB2, PLXND1, PM20D2, PMEPA1, PNISR, POGLUT2, POLDIP2, POLR2G, POU2F2, POU6F1, POU6F2, PPARD, PPARGC1A, PPARGC1B, PPDPF, PPFIA2, PPFIA4, PPL, PPP1R1A, PPP1R3E, PPP1R3F, PPP3CC, PPP4R4, PRB1, PRB2, PRC1, PRDM2, PRDM8, PRDX4, PREP, PRICKLE1, PRKCD, PRKCG, PRMT2, PRMT7, PRMT9, PRPH2, PRPS1, PRRT2, PRRT3, PRRX1, PRSS1, PRSS3, PRSS35, PSAT1, PSMB1, PSME1, PSTPIP1, PTCHD4, PTER, PTGER3, PTGER4, PTGIS, PTGR3, PTH1R, PTPMT1, PTPRC, PTPRR, PTPRT, PURB, PVALB, PVR, PXYLP1, PYCR3, PYDC1, QTMAN, R3HDM1, RAB11FIP3, RAB11FIP4, RAB23, RAB27B, RAB37, RAB3B, RABEP2, RABL2A, RAC2, RAD52, RAD54B, RADIL, RAI1, RALGPS2, RANBP17, RANBP9, RAP1B, RAP2B, RAPGEF2, RARB, RASA3, RASAL1, RASAL3, RASD2, RASGEF1B, RASGRF1, RASSF3, RBBP7, RBM8A, RBMS1, RBP1, RCAN2, RCC1, RCC2, RCN1, RCN3, RELL2, REPIN1, RERE, RERG, RESF1, RESP18, RET, RFK, RFPL1, RFPL2, RGS10, RGS12, RGS14, RGS18, RGS7, RHBDD2, RHBDF2, RHBDL3, RHOBTB1, RHOBTB2, RHOC, RIIAD1, RILP, RIMS2, RIMS3, RIOX2, RIPOR2, RLF, RMDN2, RMP64, RNASE6, RNASEH2A, RNASET2, RND1, RNF112, RNF113A, RNF138, RNF144A, RNF150, RNF208, RNF220, ROBO1, ROBO2, ROM1, RORA, RORB, RPA2, RPH3A, RPN2, RPS6KA3, RPUSD2, RRAGB, RRAGD, RRP7A, RSAD1, RSKR, RSPO3, RSU1, RTEL1, RTN4RL2, RTP1, S100A10, S100Z, SAMD9, SAMD9L, SAT2, SATB1, SATB2, SAXO4, SCAI, SCAMP5, SCARF2, SCN1A, SCN3B, SCN7A, SCN9A, SCPEP1, SCRT1, SCX, SDC3, SDK1, SEC14L1, SEC31B, SELPLG, SEMA3D, SEMA4A, SEMA4C, SEMA5B, SEMA6D, SEMA7A, SEPHS1, SERF2, SERTAD4, SETBP1, SETD6, SF3B1, SFI1, SFMBT2, SFRP1, SFRP2, SH3BGRL3, SH3BP1, SH3GL1, SH3GL3, SH3RF1, SHD, SHMT2, SHROOM2, SHROOM3, SIAE, SIGIRR, SIGLEC11, SIL1, SIPA1L1, SIPA1L2, SIRT4, SKAP2, SKIDA1, SLA, SLC10A4, SLC12A4, SLC12A8, SLC15A3, SLC15A4, SLC16A8, SLC17A6, SLC17A8, SLC19A2, SLC20A2, SLC22A23, SLC24A4, SLC25A12, SLC25A28, SLC25A34, SLC25A37, SLC25A41, SLC26A6, SLC29A1, SLC29A4, SLC2A5, SLC35A4, SLC35C1, SLC37A3, SLC38A1, SLC38A2, SLC39A13, SLC39A14, SLC39A8, SLC44A5, SLC45A4, SLC47A1, SLC5A6, SLC6A13, SLC6A6, SLC9A5, SLCO2A1, SLCO4A1, SLF1, SLIT3, SLITRK3, SLITRK5, SLITRK6, SMAD7, SMCO2, SNAPC2, SNAPC5, SNCG, SNRNP35, SNTG1, SNTG2, SOCS5, SOHLH1, SORBS3, SORCS3, SOWAHA, SOX11, SOX5, SPACA6, SPAG4, SPAG5, SPARC, SPATA18, SPATA20, SPATA33, SPEG, SPHK2, SPMIP6, SPTB, SPTBN5, SQOR, SRA1, SRARP, SRD5A1, SRPK1, SRPK3, SSBP1, SSC4D, SSH3, SSTR1, ST3GAL6, ST8SIA1, ST8SIA5, STAC2, STAMBPL1, STARD3NL, STARD5, STARD9, STAT4, STEAP2, STK36, STK40, STPG1, STRADA, STRBP, STUM, STX6, STX7, STXBP3, STXBP5L, STXBP6, STYK1, SULF2, SUMF1, SUMO3, SUSD3, SUSD5, SVOP, SYCP2, SYK, SYN2, SYNE4, SYNPO, SYT10, SYT12, SZT2, TAC1, TAF1C, TAFA2, TAP1, TAPBP, TARBP1, TBC1D1, TBC1D16, TBCE, TBX19, TBX3, TC2N, TCAP, TCEAL1, TCERG1, TCERG1L, TCF7L1, TCF7L2, TCOF1, TCTN2, TDRD9, TEDC2, TENM2, TEPSIN, TESPA1, TEX29, TEX30, TFRC, TG, TGM1, THAP10, THBS3, THEM4, THOC1, THSD4, THTPA, TIAM2, TICAM1, TIMP2, TIPE3, TK1, TKFC, TLE2, TLR1, TMC8, TMEFF2, TMEM127, TMEM132E, TMEM145, TMEM158, TMEM17, TMEM170B, TMEM176A, TMEM184B, TMEM196, TMEM200A, TMEM204, TMEM223, TMEM244, TMEM267, TMEM38A, TMEM39B, TMEM44, TMEM67, TMEM74B, TMEM86B, TMOD1, TMSB10, TMSB4X, TMTC1, TNFAIP1, TNFRSF25, TNFSF12, TNNC2, TNNT2, TOMM34, TPK1, TPST2, TRABD, TRAF3IP3, TRAM2, TRAPPC2L, TREM2, TRERF1, TRIM32, TRIM35, TRIM36, TRIM52, TRIM54, TRIM7, TRIM9, TRMT11, TRMT61B, TRPC3, TRPC4, TRPM3, TRPV2, TSHZ1, TSHZ3, TSLIG1, TSLIG3B, TSNAXIP1, TSPAN13, TSPAN2, TSPAN9, TSPYL2, TTC21A, TTC28, TTC39B, TTC39C, TTLL12, TTPA, TUBB, TUBB2A, TUBB2B, TUBB4B, TUBD1, TUBGCP6, TUSC3, TUT4, TWIST1, TWNK, TXN, TXNL4A, UBP1, UBXN10, UBXN8, UCHL3, UCP3, UHMK1, UIMC1, ULK3, UPF3A, UPP1, URM1, UROS, USP13, USP28, USP45, UST, UTRN, VAMP7, VAMP8, VAPA, VAT1L, VAV1, VBP1, VCAN, VILL, VIM, VIPR1, VIPR2, VSTM2L, VWA3A, VWA5A, VWC2, VWF, WDFY4, WDR1, WDR19, WDR31, WDR75, WDR81, WDR86, WDR90, WHAMM, WNT3, WNT7B, XYLT2, YBX2, YJU2B, YPEL4, ZBBX, ZBED5, ZBED8, ZBTB16, ZBTB21, ZBTB34, ZBTB45, ZBTB7A, ZCCHC17, ZCCHC3, ZCCHC8, ZDBF2, ZDHHC11, ZDHHC21, ZDHHC22, ZFHX2, ZFPM2, ZFR2, ZFYVE27, ZFYVE28, ZFYVE9, ZIC1, ZIC3, ZMAT4, ZMIZ1, ZNF112, ZNF133, ZNF142, ZNF148, ZNF165, ZNF222, ZNF226, ZNF229, ZNF232, ZNF250, ZNF267, ZNF268, ZNF273, ZNF333, ZNF337, ZNF34, ZNF362, ZNF365, ZNF385D, ZNF395, ZNF398, ZNF436, ZNF487, ZNF502, ZNF540, ZNF541, ZNF586, ZNF598, ZNF630, ZNF655, ZNF667, ZNF684, ZNF7, ZNF727, ZNF74, ZNF77, ZNF782, ZNF786, ZNF789, ZNF8, ZNRF1, ZRANB2, ZSCAN26, ZSCAN29, ZSCAN5A, ZSCAN9, ZSWIM4, ZYX

Column: 41537_2023_338_MOESM3_ESM.xls-Sheet1-Unnamed_1
Caption: By leveraging transcription-neuroimaging spatial correlation analysis, we found that expression measures of 166**2**  Supplementary file 2
Genes (1498): AAAS, ABCA5, ABCC5, ABCC8, ABHD11, ABHD12B, ABHD13, ABLIM2, ACOT8, ACSL4, ACSM5, ACTG1, ACTN4, ACVR1C, ADAM22, ADAM8, ADAMTS19, ADAMTS8, ADAMTSL3, ADCYAP1, ADGRA1, ADGRV1, ADIRF, ADPRHL1, ADRB1, AFAP1L1, AFAP1L2, AFTPH, AGA, AGO1, AHI1, AIF1, AIG1, AJAP1, AKAP14, AKAP7, AKR1C3, AKR7A2, ALDH1A3, ALDH9A1, ALKAL2, ALOX5, ALOX5AP, ALPK1, ALS2, AMH, AMMECR1, AMT, AMZ1, ANK1, ANKH, ANKRD24, ANKRD27, ANKRD34C, ANKRD37, ANKRD49, ANKRD9, ANKS1A, ANKS3, ANKZF1, ANO3, ANTXR2, AP1G2, AP3B1, AP3S1, APBB1IP, APOC1, APOL2, APOLD1, AR, ARAP3, ARC, ARFGEF3, ARHGAP10, ARHGAP18, ARHGAP26, ARHGAP6, ARHGDIA, ARHGEF10L, ARHGEF17, ARHGEF18, ARID5B, ARK2N, ARL15, ARL16, ARL4C, ARL5A, ARMC10, ARPC5, ASAP2, ASB13, ASB2, ASCL2, ASGR1, ASGR2, ASS1, ASTE1, ASTN2, ATG16L1, ATOH7, ATOSA, ATP10A, ATP2B4, ATP4A, ATP6V0A2, ATP6V1C1, ATP8B1, ATXN2L, ATXN7L2, AUTS2, AVPI1, B3GNT4, BAAT, BABAM2, BAG3, BAIAP2L2, BAK1, BATF3, BBS1, BCL2L2, BCL3, BCL7A, BDKRB2, BHLHE40, BICC1, BICDL1, BICRAL, BIRC3, BLNK, BMAL1, BMP8A, BMS1, BRD7, BRINP1, BRINP3, BTBD8, BUD13, C10orf105, C11orf97, C16orf86, C1QA, C1QB, C1QC, C1QL3, C1orf162, C1orf174, C1orf50, C3, C3orf18, C6orf118, C6orf47, C9orf72, CA4, CA7, CA8, CABP1, CABP7, CACHD1, CACNA1A, CACNA1G, CACNA1H, CACNA1I, CACNA2D2, CACNA2D3, CACNB4, CACNG2, CACNG8, CALHM6, CAMK1D, CAMK2D, CAMK2N1, CAMKK2, CAPN15, CASK, CASP3, CASQ1, CAVIN3, CBLN2, CBX7, CCBE1, CCDC136, CCDC14, CCDC146, CCDC177, CCDC57, CCDC6, CCDC90B, CCL27, CCNH, CCNI, CCNO, CCR1, CCSER1, CD163L1, CD33, CD52, CD83, CD84, CD86, CD99L2, CDC42EP3, CDH11, CDH7, CDKL1, CDKN1B, CEACAM19, CEBPA, CEMIP, CENATAC, CEP15, CEP192, CEP290, CEP57, CETN2, CFAP119, CFAP65, CFAP68, CFAP69, CFAP90, CFD, CFLAR, CHCHD6, CHGA, CHML, CHMP1A, CHRD, CHRNA2, CHRNA3, CHST9, CITED2, CITED4, CKB, CKMT1B, CLEC16A, CLEC18B, CLEC2L, CLEC4G, CLGN, CLIC6, CLIP1, CLK4, CLSTN1, CLXN, CMYA5, CNNM1, CNTN1, CNTN5, CNTN6, CNTNAP5, COCH, COL23A1, COL5A1, COL5A2, COL6A1, COL7A1, COPS4, CORO6, CORT, CPAMD8, CPLX2, CPNE3, CPNE6, CPNE7, CPNE8, CPNE9, CPSF1, CRABP1, CRH, CRHBP, CRIP3, CRYGS, CSDC2, CSF1R, CTIF, CTNNAL1, CUX1, CUX2, CX3CR1, CYB5D2, CYB5R3, CYBB, CYP2E1, CYRIB, CYTH4, DACH1, DACH2, DAPL1, DAW1, DCBLD2, DCLK2, DCLRE1A, DCP1A, DCPS, DCUN1D2, DDA1, DDX3Y, DDX54, DENND1B, DENND1C, DENND3, DENND4B, DENND6A, DEPDC5, DERL2, DGCR8, DGKD, DHCR24, DHCR7, DHRS1, DHRS9, DHX35, DIAPH1, DIRAS1, DLG5, DLGAP2, DMKN, DNA2, DNAH12, DNAH6, DNAJC4, DNAJC5G, DOCK8, DOT1L, DPH5, DPH7, DPP7, DPP8, DPY19L2, DPYS, DPYSL3, DRAXIN, DRD1, DRD2, DSCC1, DSEL, DTX3, DUSP1, DUSP7, DUT, DVL2, DYDC2, DYNLT5, ECM1, EDARADD, EDNRA, EDNRB, EEPD1, EFNA5, EGFL7, EGR1, EGR2, EHD2, EIF1AY, EIF4E1B, EIF5A2, ELMO2, ELMOD3, EML5, EML6, EMX1, ENKD1, ENO1, ENTREP2, EPB41, EPC2, EPCAM, EPDR1, EPHA6, EPHB6, EPHX1, EPHX4, ERC2, ERICH3, ERICH5, ERRFI1, ESRRG, ETNPPL, EVL, EXOC6, F12, FABP3, FABP6, FABP7, FADS6, FAM117B, FAM120C, FAM162A, FAM162B, FAM216A, FAM217B, FAM43A, FAM76B, FAM78A, FAM78B, FAM89B, FASTKD3, FBLN7, FBN1, FBXL12, FBXO15, FBXO2, FBXO32, FBXO33, FBXO46, FCGBP, FCGR3A, FDFT1, FGD4, FGD5, FGF14, FGF17, FGF18, FGF9, FHIP2B, FHOD1, FHOD3, FKBP11, FKBP1B, FKRP, FLRT2, FLT3, FMN1, FMN2, FMR1, FNBP1L, FNDC3B, FNDC4, FNDC5, FOSB, FOSL2, FOXC1, FOXF2, FOXN3, FOXP1, FOXQ1, FSTL1, FSTL4, FSTL5, FUOM, FYRD1, FZD1, FZD10, FZD3, FZD4, FZD6, FZD7, G0S2, GABRA3, GABRA5, GABRB2, GABRD, GALNTL5, GAP43, GARIN5A, GCNA, GCNT1, GDA, GDPD2, GDPD5, GFPT2, GFRA2, GGTA1, GHDC, GIGYF1, GK, GLCCI1, GLI3, GLIPR1, GLIS1, GLRA2, GMFB, GMFG, GNAO1, GNG12, GNG13, GNG2, GNPTAB, GNRH1, GOLGA8A, GOLM1, GOLT1A, GPC4, GPD1, GPD2, GPER1, GPR158, GPR160, GPR161, GPR19, GPR26, GPR34, GPR88, GPX3, GRB14, GRIA1, GRIK1, GSDMB, GSE1, GSKIP, GSTT1, GTF2F2, GTF2H5, GTF3C6, GUCY1A1, GYG2, H1-0, H2BC12, HACD4, HACL1, HAPLN2, HAPLN4, HAUS8, HBQ1, HCLS1, HCN1, HCST, HDAC4, HEATR3, HECW1, HERC6, HES6, HEY1, HEY2, HIGD1B, HIVEP2, HPCAL1, HPCAL4, HR, HRH2, HRK, HS3ST1, HS6ST1, HS6ST2, HSD11B1, HSF4, HSPBAP1, HTR1A, HTR1F, HTR2C, HTR5A, HYLS1, ICA1, IER2, IER5, IER5L, IFFO1, IFI27, IFNLR1, IFT122, IFT172, IFT22, IFT25, IFT54, IGFALS, IGFBP2, IGFN1, IGSF3, IGSF6, IGSF9B, IL13RA2, IL17RD, IL1RAP, IL33, IL34, IL6R, ILRUN, IMPACT, INA, INHBA, INPP5E, INSM2, INSR, INTS6L, INTS8, INTS9, IPO5, IQSEC1, IRF2BP1, ITFG2, ITGA11, ITGA2B, ITGAM, ITGB1BP1, ITGB2, ITGB7, ITPK1, ITPR1, JADE1, JAKMIP3, JAM2, JDP2, JPT1, KALRN, KANK3, KAT2A, KAT6B, KAT8, KBTBD11, KCNAB3, KCNB1, KCNE5, KCNG1, KCNH4, KCNIP3, KCNJ12, KCNJ14, KCNJ3, KCNK12, KCNN3, KCNQ1, KCNS1, KCTD12, KCTD4, KCTD9, KDM7A, KHDC4, KHDRBS3, KIAA1217, KIAA1614, KIFC2, KIRREL2, KIZ, KLF12, KLF2, KLF9, KLHDC9, KLHL1, KLHL13, KLHL15, KLHL20, KLHL21, KLHL25, KLK10, KLK7, KRABD3, KREMEN1, KRT31, KYAT1, KYNU, L2HGDH, LAG3, LAMA3, LAMB1, LAMB3, LANCL2, LAPTM5, LARGE1, LAT, LAT2, LBH, LCN15, LCP1, LCTL, LDAF1, LDB2, LDHA, LEMD2, LEPROTL1, LGALS2, LGALS8, LILRB4, LIMK2, LIN7A, LIN9, LINGO3, LIPH, LIX1, LMO3, LMTK2, LNX2, LRCH1, LRFN5, LRRC3B, LRRC4, LRRC42, LRRFIP1, LRRFIP2, LRRK1, LRRK2, LRRN2, LRRN3, LRRTM3, LRRTM4, LSM3, LST1, LTB, LTK, LUZP2, LY6D, LY86, LY96, LYPD1, LYPD5, LYPD8, LYSMD4, LYST, LZTFL1, LZTS1, MACROD2, MAD2L2, MADCAM1, MAFB, MAFF, MAGI3, MAML1, MAN1A1, MAN1C1, MANEAL, MAP1B, MAP2K3, MAP3K13, MAP3K14, MAP3K3, MAP3K6, MAPK1, MAPK3, MAPK4, MAPK8IP1, MARF1, MAST4, MAT2B, MATCAP1, MATN2, MBD3, MBOAT2, MC1R, MCF2L, MCF2L2, MCTS1, MCUB, MCUR1, MDGA2, ME1, MED9, MEF2A, MEI1, METTL24, MGA, MGAT4C, MGAT5B, MGST1, MGST2, MICAL3, MIMS2, MINK1, MIX23, MKNK2, MKRN2, MLLT10, MLXIPL, MMD, MMP28, MOB1B, MOB2, MOCS1, MOK, MOSPD1, MOXD1, MPV17L2, MRGBP, MRGPRF, MRNIP, MRPL49, MRPS26, MRPS30, MRPS31, MRPS33, MSRB3, MTBP, MTCL1, MTUS2, MUC20, MX1, MYB, MYBBP1A, MYBPHL, MYC, MYH7B, MYL5, MYLK2, MYO15A, MYO16, MYO19, MYO1F, MYO5C, MYOM1, MYRIP, N4BP1, N4BP2L1, NAAA, NAALAD2, NABP1, NAGK, NAGPA, NALF1, NAPEPLD, NBDY, NCALD, NCAM2, NCK2, NCOR2, NDST3, NDUFA10, NDUFAF8, NDUFC2, NEB, NEDD9, NEFL, NEGR1, NEIL1, NEUROD1, NFIX, NFKB1, NFKBIA, NGB, NGEF, NHLRC1, NIBAN1, NIPAL2, NIT2, NKAIN1, NKAIN2, NKAIN4, NKTR, NKX1-2, NKX6-3, NLK, NMU, NNAT, NNMT, NOL3, NOP2, NOP53, NOPCHAP1, NOS2, NOTCH4, NOVA1, NOXO1, NPC2, NPTX1, NPTX2, NPY, NR1D1, NR1D2, NR2C1, NR2F1, NR2F2, NR3C1, NR4A1, NREP, NRG2, NRGN, NRIP1, NSMAF, NSUN5, NT5DC3, NT5M, NTN4, NUAK1, NUDT11, NUMB, NUP35, NUPR1, NUTF2, NVL, NXPH3, OBSL1, OGG1, OLFM1, OLFM4, ONECUT1, ONECUT2, OPN3, OPN4, OPRK1, OSBP2, OSBPL1A, OSBPL3, OSBPL5, OSBPL6, OSGEP, OSTN, OVGP1, OVOL2, OXCT1, P2RX6, P2RY12, P2RY13, P3H3, PAIP1, PALLD, PALMD, PAPSS2, PARG, PARP2, PARVB, PCCA, PCDH17, PCDH8, PCDHB10, PCDHB12, PCDHB14, PCDHB9, PCGF1, PCNT, PCNX2, PCOLCE2, PCSK1, PDCL3, PDE4A, PDE4D, PDE7B, PDIA2, PDIA5, PDLIM2, PDPN, PDSS1, PDZRN3, PEA15, PEG10, PELI3, PER1, PER2, PFKFB2, PGAP3, PHF8, PHLDB2, PHYH, PHYHD1, PIAS2, PID1, PIDD1, PIF1, PILRA, PIM1, PIRT, PJVK, PKD1, PKIA, PKNOX2, PLA2G7, PLAAT1, PLAG1, PLAGL1, PLAGL2, PLB1, PLCB1, PLCB2, PLCB4, PLCD4, PLCG2, PLCXD1, PLEKHA6, PLEKHH3, PLEKHM2, PLEKHO1, PLPP4, PLPP7, PLXDC1, PLXDC2, PLXND1, PM20D2, PMEPA1, PNISR, POGLUT2, POLDIP2, POLR2G, POU2F2, POU6F1, POU6F2, PPARD, PPARGC1A, PPARGC1B, PPDPF, PPFIA4, PPL, PPP1R1A, PPP1R3E, PPP1R3F, PPP3CC, PPP4R4, PRB1, PRB2, PRC1, PRDM2, PRDM8, PRDX4, PREP, PRICKLE1, PRKCD, PRKCG, PRMT2, PRMT7, PRMT9, PRPH, PRPH2, PRR5, PRRT2, PRRT3, PRRX1, PRSS1, PRSS3, PRSS35, PSME1, PSTPIP1, PTCHD4, PTER, PTGER3, PTGER4, PTGR3, PTH1R, PTPMT1, PTPRC, PTPRR, PTPRT, PURB, PVALB, PXYLP1, PYCR1, PYCR3, PYDC1, QTMAN, RAB11FIP4, RAB27B, RAB37, RAB3B, RABEP2, RABL2A, RAC2, RAD52, RAD54B, RADIL, RAI1, RALGPS2, RANBP17, RANBP9, RAP1B, RAP2B, RAPGEF2, RARB, RASA3, RASAL1, RASAL3, RASD2, RASGEF1B, RASGRF1, RASSF3, RBBP7, RBM20, RBMS1, RBP1, RCAN2, RCC1, RCC2, RCN1, RCN3, REEP6, RELL2, REPIN1, RERE, RESF1, RESP18, RET, RFK, RFPL1, RFPL2, RGS10, RGS12, RGS14, RGS18, RGS7, RHBDD2, RHBDF2, RHBDL3, RHOBTB1, RHOBTB2, RHOC, RIIAD1, RILP, RIMS2, RIMS3, RIOX2, RIPOR2, RLF, RMDN2, RMP64, RNASE6, RNASEH2A, RNASET2, RND1, RNF112, RNF113A, RNF138, RNF144A, RNF150, RNF208, RNF220, ROBO1, ROM1, RORA, RORB, RPA2, RPH3A, RPN2, RPS6KA3, RPUSD2, RRAGB, RRAGD, RRP7A, RSAD1, RSKR, RSPO3, RSU1, RTEL1, RTN4RL2, RTP1, S100A10, S100Z, SAMD9, SAMD9L, SAT2, SATB1, SATB2, SAXO4, SCAI, SCAMP5, SCN1A, SCN3B, SCN7A, SCN9A, SCPEP1, SCRT1, SCX, SDC3, SDK1, SEC14L1, SEC31B, SELPLG, SEMA3D, SEMA4A, SEMA4C, SEMA5B, SEMA6D, SEMA7A, SEPHS1, SERTAD4, SETBP1, SETD6, SF3B1, SFI1, SFMBT2, SFRP1, SH3BGRL3, SH3BP1, SH3GL3, SH3GLB1, SH3RF1, SHD, SHROOM2, SHROOM3, SIAE, SIGIRR, SIGLEC11, SIL1, SIPA1L2, SIRT4, SKAP2, SKIDA1, SLA, SLC12A8, SLC15A3, SLC15A4, SLC17A6, SLC17A8, SLC19A2, SLC20A2, SLC22A23, SLC24A4, SLC25A12, SLC25A28, SLC25A34, SLC25A37, SLC26A6, SLC29A1, SLC29A4, SLC2A5, SLC35A4, SLC35C1, SLC36A1, SLC37A3, SLC38A1, SLC38A2, SLC39A13, SLC39A14, SLC39A8, SLC44A5, SLC45A4, SLC47A1, SLC5A6, SLC6A6, SLC9A5, SLCO2A1, SLCO4A1, SLF1, SLIT3, SLITRK3, SMAD7, SMARCD2, SMCO2, SNAPC2, SNAPC5, SNCG, SNRNP35, SNTG1, SNTG2, SOCS5, SOHLH1, SORBS3, SORCS3, SOWAHA, SOX11, SOX5, SPACA6, SPAG4, SPAG5, SPARC, SPATA18, SPATA20, SPATA33, SPEG, SPHK2, SPMIP2, SPMIP6, SPTB, SPTBN5, SQOR, SRA1, SRARP, SRPK1, SSC4D, SSH3, SSTR1, ST3GAL6, ST8SIA1, ST8SIA5, STAC2, STAMBPL1, STARD3NL, STARD5, STARD9, STAT4, STEAP2, STK36, STK40, STPG1, STRADA, STRBP, STUM, STX19, STX6, STX7, STXBP3, STXBP5L, STXBP6, STYK1, SULF2, SUMF1, SUMO3, SUSD3, SUSD5, SVOP, SYCP2, SYK, SYN2, SYNE4, SYNPO, SYT10, SYT12, SZT2, TAC1, TAF1C, TAFA2, TAMALIN, TAP1, TAPBP, TBC1D1, TBC1D16, TBCE, TBX19, TC2N, TCAP, TCEAL1, TCERG1, TCERG1L, TCF7L1, TCF7L2, TCOF1, TCTN2, TDRD9, TEDC2, TENM2, TEPSIN, TESPA1, TEX29, TEX30, TFRC, TG, TGM1, THAP10, THBS3, THEM4, THSD4, THTPA, TIAM2, TICAM1, TIMP2, TKFC, TLE2, TMC8, TMEFF2, TMEM127, TMEM132E, TMEM145, TMEM158, TMEM17, TMEM170B, TMEM176A, TMEM176B, TMEM184B, TMEM196, TMEM200A, TMEM204, TMEM223, TMEM244, TMEM263, TMEM267, TMEM38A, TMEM67, TMEM86B, TMOD1, TMSB10, TMSB4X, TMTC1, TNFAIP1, TNFRSF25, TNNC2, TNNT2, TPK1, TPST2, TRABD, TRAF3IP3, TRAPPC2L, TRERF1, TRIM32, TRIM35, TRIM36, TRIM52, TRIM54, TRIM7, TRMT11, TRMT61B, TRPC3, TRPC4, TRPM3, TRPV2, TSHZ1, TSHZ3, TSLIG1, TSNAXIP1, TSPAN13, TSPAN2, TSPAN9, TSPYL2, TTC21A, TTC39B, TTC39C, TTLL12, TUBB, TUBB2A, TUBB2B, TUBD1, TUSC3, TUT4, TWIST1, TWNK, TXN, TXNL4A, UBP1, UBXN10, UBXN8, UCHL3, UCP3, UHMK1, UIMC1, ULK3, UPF3A, UPP1, URM1, UROS, USP13, USP28, USP45, UST, UTRN, VAMP7, VAMP8, VAPA, VAT1L, VAV1, VILL, VIM, VIPR1, VIPR2, VSTM2L, VWA3A, VWA5A, VWF, WDFY4, WDR1, WDR19, WDR31, WDR75, WDR81, WDR86, WDR90, WFIKKN1, WNT3, WNT7B, XYLT2, YBX2, YJU2B, YPEL4, ZBBX, ZBED5, ZBED8, ZBTB16, ZBTB21, ZBTB34, ZBTB7A, ZCCHC17, ZCCHC3, ZCCHC8, ZDHHC11, ZDHHC21, ZDHHC22, ZFHX2, ZFPM2, ZFYVE27, ZFYVE28, ZFYVE9, ZIC1, ZIC3, ZMAT4, ZMIZ1, ZMYM5, ZNF112, ZNF133, ZNF142, ZNF165, ZNF222, ZNF226, ZNF229, ZNF232, ZNF25, ZNF250, ZNF267, ZNF268, ZNF273, ZNF333, ZNF34, ZNF362, ZNF365, ZNF385D, ZNF398, ZNF436, ZNF487, ZNF502, ZNF540, ZNF586, ZNF598, ZNF630, ZNF655, ZNF684, ZNF7, ZNF727, ZNF77, ZNF782, ZNF786, ZNF789, ZNF8, ZNRF1, ZRANB2, ZSCAN26, ZSCAN29, ZSCAN5A, ZSCAN9, ZSWIM4, ZYX
